Paper: PMC3569638
Gene lists read by software from the paper's tables and supplementary files (Rummagene). Names were converted to human gene symbols, whatever the organism studied; row order is not kept.

Column: emmm0005-0210-SD2.pdf-0-CEACAM1
Caption: the patients without KD or in those whose KD had resolved completely (Supporting Information **Table 1**)
Genes (13): CADM3 CD82 CEACAM6 CELA3B CFL2 CLCA1 CLCA4 CNDP2 COL4A1 COL4A5 CTSD CTSS CXCL12
